Gene lists read by software from the paper's tables and supplementary files (Rummagene). Names were converted to human gene symbols, whatever the organism studied; row order is not kept.

Genes (558): ALX3, ARGFX, ARNT2, ASCL1, ATF2, ATF3, ATF6, ATF7, ATOH7, BACH1, BACH2, BARHL1, BARHL2, BARX1, BARX2, BATF, BATF3, BCL6, BCL6B, BHLHE22, BHLHE23, BHLHE40, BHLHE41, BSX, CDX1, CDX2, CDX4, CEBPA, CEBPB, CEBPD, CEBPE, CEBPG, CENPB, CLOCK, CREB1, CREB3, CREB3L1, CREB3L4, CREM, CTCF, CTCFL, CUX1, CUX2, DBP, DLX5, DLX6, DMRT3, DMRTA2, DMRTC2, DPRX, DRGX, DUX4, DUXA, E2F1, E2F2, E2F3, E2F4, E2F6, E2F7, E2F8, EBF1, EBF3, EGR1, EGR2, EGR3, EGR4, EHF, ELF1, ELF2, ELF3, ELF4, ELF5, ELK1, ELK3, ELK4, EMX1, EMX2, EN1, EN2, EOMES, ERF, ERG, ESR1, ESR2, ESRRA, ESRRB, ESX1, ETS1, ETS2, ETV1, ETV2, ETV3, ETV4, ETV5, ETV6, EVX1, EVX2, FERD3L, FEV, FIGLA, FLI1, FOS, FOSL1, FOSL2, FOXA1, FOXA2, FOXA3, FOXB1, FOXC1, FOXC2, FOXD1, FOXD2, FOXE1, FOXF2, FOXG1, FOXH1, FOXI1, FOXK1, FOXK2, FOXL1, FOXN3, FOXO3, FOXO4, FOXO6, FOXP1, FOXP2, FOXP3, GABPA, GATA1, GATA2, GATA3, GATA4, GATA5, GATA6, GBX1, GBX2, GCM1, GCM2, GFI1, GLI2, GLI3, GLIS1, GLIS2, GLIS3, GMEB2, GRHL1, GRHL2, GSC, GSC2, GSX1, GSX2, HAND2, HES1, HES2, HES5, HES6, HES7, HESX1, HEY1, HEY2, HIC2, HIF1A, HINFP, HLF, HLTF, HMBOX1, HNF1A, HNF1B, HNF4A, HNF4G, HOXA1, HOXA10, HOXA13, HOXA2, HOXA4, HOXA5, HOXA6, HOXA7, HOXA9, HOXB13, HOXB2, HOXB3, HOXB4, HOXB5, HOXB6, HOXB7, HOXB8, HOXB9, HOXC10, HOXC11, HOXC12, HOXC13, HOXC4, HOXC8, HOXC9, HOXD10, HOXD11, HOXD12, HOXD13, HOXD3, HOXD4, HOXD8, HOXD9, HSF1, HSF2, HSF4, IKZF1, INSM1, IRF1, IRF2, IRF3, IRF4, IRF5, IRF6, IRF7, IRF8, IRF9, ISL2, ISX, JDP2, JUN, JUNB, JUND, KLF10, KLF11, KLF13, KLF14, KLF15, KLF16, KLF17, KLF2, KLF3, KLF4, KLF5, KLF6, KLF9, LBX1, LBX2, LEF1, LHX1, LHX2, LHX5, LHX6, LHX9, LIN54, LMX1A, LMX1B, MAF, MAFA, MAFF, MAFG, MAFK, MAX, MAZ, MEF2A, MEF2B, MEF2C, MEF2D, MEIS1, MEIS2, MEIS3, MEOX1, MEOX2, MGA, MITF, MIXL1, MLX, MLXIPL, MNT, MNX1, MSANTD3, MSC, MSGN1, MSX1, MSX2, MTF1, MXI1, MYB, MYBL1, MYBL2, MYC, MYCN, MYF5, MYF6, MYOD1, MYOG, MZF1, NEUROD1, NEUROD2, NEUROG1, NEUROG2, NFAT5, NFATC1, NFATC2, NFATC3, NFATC4, NFE2, NFE2L1, NFIA, NFIB, NFIC, NFIL3, NFIX, NFKB1, NFKB2, NFYA, NFYB, NFYC, NHLH1, NHLH2, NKX2-2, NKX2-3, NKX2-5, NKX2-8, NKX6-1, NKX6-2, NKX6-3, NOTO, NR1D1, NR1D2, NR1H4, NR1I2, NR1I3, NR2C1, NR2C2, NR2F1, NR2F2, NR3C1, NR3C2, NR4A1, NR4A2, NR5A1, NR6A1, NRF1, NRL, OLIG1, OLIG2, OLIG3, ONECUT1, ONECUT2, ONECUT3, OSR1, OSR2, OTX1, OTX2, OVOL1, OVOL2, PAX1, PAX3, PAX4, PAX5, PAX6, PAX7, PAX9, PBX1, PBX2, PBX3, PDX1, PHOX2A, PHOX2B, PITX1, PITX2, PITX3, PKNOX1, PKNOX2, PLAG1, PLAGL2, POU1F1, POU2F1, POU2F2, POU2F3, POU3F1, POU3F2, POU3F3, POU3F4, POU4F1, POU4F2, POU4F3, POU5F1, POU5F1B, POU6F1, POU6F2, PPARD, PPARG, PRDM1, PRDM4, PROP1, PROX1, PRRX1, PRRX2, RARA, RAX, RAX2, RBPJ, REL, RELA, RELB, REST, RFX1, RFX2, RFX3, RFX4, RFX5, RFX7, RHOXF1, RORA, RORB, RORC, RREB1, RUNX1, RUNX2, RUNX3, RXRB, RXRG, SCRT1, SCRT2, SHOX, SIX1, SIX2, SMAD3, SMAD5, SNAI1, SNAI2, SNAI3, SOHLH2, SOX10, SOX12, SOX13, SOX14, SOX15, SOX18, SOX2, SOX21, SOX4, SOX8, SOX9, SP1, SP2, SP3, SP4, SP8, SP9, SPDEF, SPI1, SPIB, SPIC, SREBF1, SREBF2, SRF, SRY, STAT1, STAT3, TBP, TBR1, TBX1, TBX15, TBX18, TBX19, TBX2, TBX20, TBX21, TBX3, TBX4, TBX5, TBX6, TBXT, TCF3, TCF4, TCF7, TCF7L1, TCF7L2, TCFL5, TEAD1, TEAD2, TEAD3, TEAD4, TEF, TFAP2A, TFAP2B, TFAP2C, TFAP2E, TFAP4, TFCP2, TFDP1, TFE3, TFEB, TFEC, TGIF1, TGIF2, TGIF2LX, TGIF2LY, THAP1, THAP11, THRB, TLX2, TP53, TP63, TP73, TWIST1, UNCX, USF1, USF2, VAX1, VAX2, VDR, VENTX, VEZF1, VSX1, VSX2, XBP1, YY1, YY2, ZBED1, ZBTB12, ZBTB14, ZBTB18, ZBTB26, ZBTB32, ZBTB33, ZBTB6, ZBTB7A, ZBTB7B, ZBTB7C, ZEB1, ZFP42, ZFP57, ZIC1, ZIC3, ZIC4, ZIC5, ZKSCAN1, ZKSCAN5, ZNF135, ZNF136, ZNF140, ZNF143, ZNF148, ZNF16, ZNF24, ZNF263, ZNF274, ZNF282, ZNF317, ZNF341, ZNF354C, ZNF382, ZNF384, ZNF410, ZNF449, ZNF460, ZNF528, ZNF652, ZNF682, ZNF684, ZNF740, ZNF75D, ZSCAN29, ZSCAN4
Column: elife-63326-fig2-data1.xlsx-CiiiDERSummary_Results-TF_Name
Caption: genes from the top 200 ATF4-dependent genes induced by the ISR alone (Figure 2A, **Figure 2—source data 1**)  Promoter element enrichment data for Figure 2A

Paper: PMC7997658
